Source: Rummagene, which extracts columns of genes from supplementary tables. Genes are given as human symbols even where the study used another organism, and not in the table's order.

Genes (72): HDAC2, ERCC2, RNF43, EMSY, RAD51D, FANCM, CDK12, NCOR1, MUTYH, NBN, CHEK1, ABRAXAS1, AR, PIK3CB, MSH2, BARD1, PIK3R1, HOXB13, CHD1, EPCAM, MLH1, RAD51C, ZBTB16, ESR1, ERCC3, MYC, TP53, CCND1, PTEN, RSPO2, PIK3CA, RAD54L, POLE, APC, BAP1, FANCD2, PMS2, RB1, MRE11, CTNNB1, BRIP1, RAD51B, RAF1, PALB2, CDKN2A, FANCL, ZNRF3, RAD52, SPOP, PPP2R2A, BRCA2, CDKN1B, RAD50, NCOR2, CHEK2, XRCC2, ATM, CDKN2B, AKT1, RAD51, GEN1, TMPRSS2, BRAF, MLH3, ATR, MSH6, STK11, FOXA1, FANCA, FANCI, BRCA1, ERCC4
Column: ccr-21-3023_supplementary_data_table_s1-3_supps1-3.docx-1-Gene
Caption: Click here for additional data file

Paper: PMC9359747
